Paper: PMC9272933
Gene lists read by software from the paper's tables and supplementary files (Rummagene). Names were converted to human gene symbols, whatever the organism studied; row order is not kept.

Column: IENZ_37_2096019.nxml--Inhibition_1
Caption: activity against EGFR (% Inhibition = −70%) compared to imatinib (% Inhibition = −13%) (**Table 2**)  Inhibitory activity of compound 8b and imatinib against 20 kinases at 10 µM668bbEPHA1FLT1GRK1GSK3 alphaMSK1NEK1p38 AlphaPDK1PRKG1SGK1
Genes (8): EPHA1, FLT1, GRK1, NEK1, PDK1, PRKG1, RPS6KA5, SGK1
